Source: Rummagene, which extracts columns of genes from supplementary tables. Genes are given as human symbols even where the study used another organism, and not in the table's order.

Genes (237): ABCB9 ABCC4 ABCC9 ACSL4 ACSL5 ACTL6A ACVR1C AIMP1 ALAS1 ANK3 ANKHD1 ANTXR2 ANXA4 ARRDC3 ATP5PB AURKB BCL3 BDKRB1 BLMH CALM1 CAMK2D CARD8 CASP9 CCNF CD14 CD1C CD247 CD38 CDH22 CEMIP CETP CGGBP1 CHMP4B CIB1 CLEC3B CNST COL11A1 COXFA4 CPEB4 CRABP2 CSE1L CST2 CTSC CWH43 CXCL2 DAB2 DARS2 DEPDC5 DNAJC16 DRAM1 DRD4 DSTN DUSP1 EIF1 EIF4H ELL ELMO3 ESPN FANCF FASTKD5 FBLIM1 FGF12 FHIP1A FLNC FLT4 FMO2 FNDC3A GATA4 GATA6 GFPT2 GLS GLYAT GPR173 GPSM2 GRSF1 GSE1 GSK3B GSTCD H2AZ1 H4C4 HK1 HLA-B HMGA1 HNRNPD HPF1 IFNB1 IL13 IL15 IL18R1 IL2RA IL33 IL34 INPP1 IRF1 ISG20L2 ITPKB JOSD1 JPH1 KAZALD1 KCTD6 KLF3 KLF5 KLF9 KLHL42 LDLRAP1 LGALSL LGSN LRG1 LSM1 LTBP1 MAFG MAGED1 MANEA MARVELD2 MCAM MED16 METTL1 METTL14 MMP12 MMP7 MRPL19 MRPS33 MSL2 MTF2 MYO1B MYO5A NCKIPSD NDUFA6 NDUFAF3 NDUFB5 NFIL3 NIPA1 NME1 NODAL NRARP NUP214 NUP98 OPRPN OR2V2 OR52A5 P2RX7 PAFAH2 PCGF5 PCYT2 PF4V1 PGAP2 PGLS PIAS1 PITX2 PKM PLA2G15 PNP PNPO PRAME PRKD2 PSMD5 PTGER4 PUM2 PYCARD RAB18 RAB33B RASGEF1A RGS2 RNASEK ROBO1 RPS27A RPS6KA4 SAG SCAMP1 SCD SCN2B SDC1 SEC23IP SEC62 SEMA6D SERPINA12 SERPINB4 SERPINE1 SEZ6 SFRP4 SFXN2 SH2D3A SH3TC2 SIT1 SLAMF9 SLC25A12 SLC30A2 SLC30A9 SLC34A1 SLC39A11 SLC8A1 SMAD3 SNRPB SNX6 SOX21 SOX30 SPAG8 SPINT3 SPRR2A SSH2 SSUH2 STMN2 STPG4 SYNJ2BP SYNPO SYS1 TACSTD2 TCEA3 TEAD3 TES TESK2 THRB TMEM181 TMPO TMTC2 TNFSF4 TNKS2 TNR TRAP1 TRIM5 TRPA1 TST TUBB2A UNC119 USP2 VILL VPS52 VPS9D1 WASF1 WDR7 WNT2B YDJC ZBTB11 ZDHHC18 ZDHHC4 ZNF93 ZNHIT1
Column: EMS117977-supplement-Supplementary_Data2.xlsx-6235_preselected_GeneSets-Unnamed_360
Caption: run the final BubbleMap analysis, we used a total of 24 selected gene sets (**Supplementary Data 2**)

Genes (227): ABAT ABCA7 ABCC8 ABLIM3 ACVRL1 ADGRG3 ADO ALDOB AMMECR1L AMOT AP1G1 APOL6 AQP7 ARPC1A ARPP19 ASPHD1 ATAD3A ATF6 ATP10D B4GALT7 BCL9 BICDL1 BTK C20orf144 C8A C9orf40 CAMSAP1 CAP1 CBR1 CBX3 CCR2 CCR7 CD28 CDK5R1 CEP290 CGNL1 CLEC4A CLTC CNGA4 CNTFR COL13A1 CPA3 CRNKL1 CTNNA1 CXCL9 CYP17A1 CYP1B1 DEFB106A DEPDC1 DFFA DHCR24 DNAJB6 DSC2 DUS1L EDN1 EFTUD2 ENO3 FBXW4 FCER1G FKBP1B FLOT2 FZD5 GABRB1 GATA6 GOT2 GSTO1 H4C6 HDGF HFE HMGCS2 HORMAD1 HOXB5 HPRT1 HSPA13 HSPA4 IFI16 IFNA5 IFNGR2 IFNL3 IGSF8 IL4R IL6 IL6R IRF5 ITCH ITGA2 ITGA9 ITLN1 ITPRIPL1 JAKMIP2 KCNH1 KCNK6 KIF2B KIT LDHB LHFPL2 LIPH LRP1B LRRN1 LTA MAPK9 MIXL1 MKX MLNR MMD MMP7 MRPL1 MRPS12 MTFR1L MTSS1 MYH8 NCDN NCK2 NEFH NEK7 NELFE NEXN NFIA NR3C1 NR5A2 NT5M NUCB1 NUP37 OGT ORC5 P2RX7 P2RY12 PAK2 PAPSS2 PCDH11Y PCDHB15 PELI1 PEX13 PGM2 PIP4P1 PLEKHG4B PPARG PPL PPP1R27 PRDM1 PRICKLE4 PRKAR1B PRKCZ PTPN21 PTPN22 PYCR3 RAB10 RAB17 RAB21 RABGAP1L RAC1 RAD23B RALB RANBP2 RASSF7 RBBP7 RBM8A RCE1 RGS5 RIOX1 RLIM RNF5 RPS7 RPSA SAR1B SCML4 SCN1B SCOC SEMA4A SENP1 SERPINA1 SERPINA2 SERPING1 SFXN4 SFXN5 SIPA1L2 SLAMF8 SLC16A10 SLC25A28 SLC26A4 SLC35B1 SLC39A13 SLC8A3 SLX1A SMAD7 SNX24 SOX5 SPAG4 SPAG7 SPRR1B SRP14 SRSF1 SRSF4 SSC5D STBD1 STT3A STX4 STXBP5L SULT2B1 TAB2 THEM5 TIFAB TJP2 TLR1 TMEM131L TMEM156 TNFRSF11B TNFRSF14 TNFRSF9 TNNI3 TNPO3 TRA2B TTN TUBB TUFT1 TXNDC16 U2SURP UNC5A USP25 VCAM1 WARS2 WIPI1 WNT9A ZBTB18 ZBTB39 ZBTB7B ZIM2
Column: EMS117977-supplement-Supplementary_Data2.xlsx-6235_preselected_GeneSets-Unnamed_361
Caption: run the final BubbleMap analysis, we used a total of 24 selected gene sets (**Supplementary Data 2**)

Genes (237): A4GALT ABCC3 ABCD1 ACOX2 ADA ALOX12 AMPD1 AP2B1 APOBR APOC1 ARHGAP12 ARHGAP26 ARHGAP30 ARHGAP9 ARHGEF12 ARPC5L ASPN ATF3 ATF4 ATP6V0C BAG4 BLCAP BST2 BSX BTF3 BTN3A2 C1QC C7 CACNB4 CCDC80 CCL14 CCL2 CCR1 CD109 CDKN1A CEL CELSR1 CHEK1 CLDN10 CLTB COL16A1 COL5A1 COL9A3 CYTH1 CYTH3 DCTN1 DDX39B DDX6 DEFB123 DGAT2 DGKI DNAJB1 DNAJB4 DNM1L DUSP14 DUSP22 DYNC2LI1 EDNRB EGR2 EIF2B4 ELAPOR2 ENDOD1 ETS1 F2RL1 FAM124A FAM3C FANCG FARSB GAB2 GAS6 GDPD2 GINM1 GJA1 GJD3 GLI2 GOLPH3 GOLT1A GPER1 GPR39 GPRC5C GSTM2 GSTO1 GULP1 H2AC8 H2AJ H4C12 H4C14 HARS2 HES6 HIF1AN HMGN2 HMOX1 HSCB IFI44 IFIH1 IGSF10 IL17RB IL18 IL23A IL27 INS IRAK1 IRAK2 IRF8 ITGAX ITLN2 JARID2 KCNH7 KGD4 KIF1B KIFAP3 KNG1 KPNA1 LIMA1 LSM14A LST1 LTAP1 LYN LYPLA2 MASP1 MAST4 MCU MGMT MIGA2 MINPP1 MLLT10 MRPL35 MSH2 MSX2 MTRF1 MYLIP MYOD1 MYOG NACA NCAPH NDUFA5 NMT2 NNT NOD1 NSL1 NTSR2 NUP93 OFD1 OXCT1 PCDH11X PDE4C PDGFC PID1 PKHD1 POGLUT1 POU6F2 PPP1R7 PRKN PRODH PROKR1 PSMA5 PSMD8 PTAFR PTBP3 PTGIS PTPN21 PUS1 RAB10 RAB11A RAB37 RAB7A RACGAP1 RAD54B RASSF8 RBBP6 RELL2 RFLNA RNF4 ROBO1 RPS6 RSAD2 RTF2 RUNDC3A SDHAF1 SDHD SEC14L2 SEH1L SELENBP1 SEMA5A SERINC4 SERPINA3 SERPINE2 SGCG SH3TC1 SIX2 SLC16A1 SLC35E1 SLC36A1 SLC51A SLC5A7 SLC66A1 SLC6A14 SMAD6 SNX2 SOX4 SP4 SPIRE1 SPOCK1 STAT4 STEAP3 STXBP1 TAC1 TAGLN TAS2R46 TBC1D21 TENT5C TG TGM2 TH TICAM2 TLR2 TLR4 TLR5 TMEM86A TMPO TNS1 TRIM26 TTC1 TUBA1A UBE2E2 UBE2E3 UCP3 UTY VPS13B WFDC2 WNT11 WNT3A WNT5A WNT9B WT1 ZMIZ1 ZMYM2
Column: EMS117977-supplement-Supplementary_Data2.xlsx-6235_preselected_GeneSets-Unnamed_362
Caption: run the final BubbleMap analysis, we used a total of 24 selected gene sets (**Supplementary Data 2**)

Genes (227): ABCB1 ACSL3 ADAM19 ADARB1 ADIPOQ ADSL AFF1 AKAP11 ALDH18A1 ALDH1B1 ALG8 ANK2 ANKRD27 AQP1 AQP2 AQP7 ARFIP2 ARHGEF19 ARL8B ASIC1 ATAD3B ATP13A3 ATP5ME ATP5PB ATP8A2 BACE2 BANF1 BASP1 BCL10 BMERB1 BMP4 BTF3 C5orf24 C9 CALM3 CAMKK2 CASP8 CAV1 CCL13 CD59 CDK19 CDK2AP1 CERS6 CFL2 CGA CHI3L1 CHRNA1 CIDEC CLN5 COL4A6 CR2 CREB5 CRH CRYAB CSK CX3CL1 CXCR4 CYP11A1 CYP1B1 CYP2B6 DARS2 DBNDD1 DBT DLX5 DMBT1 DPYSL2 DTYMK DXO EBI3 EDEM1 EIF2AK4 ELK3 ENDOD1 ETNPPL F11R FAM111A FFAR1 FGF21 FLOT1 FNBP1 FOXK1 FRAS1 FZD4 GADD45A GK GNAZ GPHN GPM6B GRIA3 H4C11 HBB HCK HEATR1 HEATR9 HEXA HRH1 HSD11B1 IDO1 IFIT1 IFITM2 IFNK IGFLR1 IKBKG IL36B IL4 ITGA9 ITPKC ITPR3 IVNS1ABP IWS1 KIF13B KIF24 KMO LARS2 LGALS1 LGALS9 LIG4 LMNB2 LNPK LRP1 LTA4H MED28 MED30 MEN1 METRNL MFN2 MMP2 MRPL49 MRPS30 MTFR2 MTSS1 MXRA7 MYEF2 NDUFA11 NECAB2 NEXMIF NHLH1 NIPBL NRXN3 OGG1 OPA3 PAK6 PALLD PARD3B PARK7 PARM1 PDCD6IP PDGFRB PLAUR PLCG1 PLP1 PNMA1 PNRC2 POR PPL PPP1R9B PPP2R2A PPP4R1 PRKACA PRKAG1 PRNP PSMB2 PTGS2 PTTG1 PTTG2 RAB11FIP3 RAB8A RAD50 RAMP1 RASA3 RCC2 RNASE3 RNF2 RRAS S100A12 SAE1 SCG5 SCNM1 SEMA3C SERPINA4 SLC25A41 SLC37A1 SLC44A2 SLC7A1 SLITRK2 SMAD5 SNAPIN SOD1 SOX11 SP5 SPINT1 STAMBP STARD13 STAT6 STC1 SULT2B1 SUMF1 SYK SYTL1 TAF9 TARDBP TAS2R14 TENT5B TGFBR2 TGM5 TK1 TMEM263 TNC TPST1 TPX2 TSHB TTLL7 TUBA1B TUG1 UBD UBN2 UBTD2 UPK2 VEGFA VIT WARS2 WDR1 WNT5A YBX2 ZBTB1 ZNF274 ZNF43
Column: EMS117977-supplement-Supplementary_Data2.xlsx-6235_preselected_GeneSets-Unnamed_363
Caption: run the final BubbleMap analysis, we used a total of 24 selected gene sets (**Supplementary Data 2**)

Genes (234): ACADVL ACR ACRBP ACSL3 ACY1 ADAM12 ADAMTS1 ADCY4 ADGRL3 ADRB3 AHI1 AHNAK AKAP8 ANKRD50 AP3B2 APLP2 APOL1 ARHGAP21 ARTN ATP2A2 ATP2B3 ATP5F1E BAG1 BCL2 BMI1 BMP10 BMP2K BUB3 C1orf162 CACNA2D1 CAMP CASP1 CCL14 CCL25 CCL5 CCR7 CD38 CD80 CD86 CD93 CDC25A CEP120 CHGB CHST8 CLCA1 CLCN1 CNP COL8A1 COX4I1 CRYGC CXCR2 CYLD DAP DAZAP2 DCXR DECR2 DLX5 DNM2 DOC2A DPP4 ECD ECE1 EIF3M EPB41L2 EPCAM ERRFI1 ESD FAM162A FFAR3 FKBP1A FOXL1 FRMD6 FXN FZD5 GADD45G GFI1 GJA1 GNAO1 GNG12 GPLD1 GREM1 GUCY1B1 H3C4 H4C3 HACD3 HIBCH HM13 HMGCL HNRNPM HPCAL1 HS2ST1 HSD17B10 HTRA4 IFIH1 IFNA6 IFNAR2 IGFBP7 IGSF22 IHH INO80D INS INSL3 ITFG1 ITGB2 ITIH4 ITPR2 JAK3 KCNC1 KCNJ12 KDM6A KIF5B KITLG KLHL4 KSR1 L1TD1 LGALS12 LGALS3 LGI1 LIMA1 LIMK2 LIN7A LMCD1 LRIG1 LRP4 LTA4H LTB4R2 LUC7L3 LXN MEIOB MN1 MPP3 MYH14 MYO1G MYO1H MYO7A MYOCD MYOD1 NAT9 NCOA1 NDUFB11 NIPAL2 NKD2 NKX3-1 NLGN3 NR0B2 NR6A1 NUDCD1 NUDT3 NUP54 OAS2 OAT OGDHL OR8K3 PALM PCBP2 PDE5A PGF PIGA PINK1 PLA2G2A PLEKHA1 PLEKHM1 POLD2 PPP3CA PRDM5 PRKAA1 PRKCG PRR14L PSMB5 RAB11A RAB13 RABGAP1L RAC1 RAMP1 RASL11B RBMS2 RCAN2 RDH10 RGS17 RIPK1 RPL18A S100A14 SELENON SELP SERPINA5 SERPINE2 SESN2 SFN SIN3A SLC12A8 SLC1A3 SLC25A4 SLC2A10 SNRPD3 SOCS6 SOS1 SPATA18 SPECC1L SPG21 SRI STEAP2 STRADB SZRD1 TACO1 TBC1D22B THBS1 TICAM2 TMEM132C TMEM223 TMEM41A TMSB4X TMTC2 TNFAIP3 TRADD TRG TRIM49 TRIT1 TWF2 TXNL4B TYMS UBE2V1 UBQLN1 VPS37B VSIG2 WAS WDR77 WNT9A XCL1 ZBTB41 ZC3HC1 ZDHHC19 ZFAND2B ZNF646 ZYG11B
Column: EMS117977-supplement-Supplementary_Data2.xlsx-6235_preselected_GeneSets-Unnamed_364
Caption: run the final BubbleMap analysis, we used a total of 24 selected gene sets (**Supplementary Data 2**)

Genes (226): A1BG ABCB9 ABCC2 ABHD17C ACAA2 ACE ACE2 ACKR3 ACVR1B ADAMTS2 ADCY3 ADH4 AKR1C3 ALAD ALDH2 ANGEL1 ANPEP ARHGAP44 ARPC1B ATP6AP2 ATP6V1E1 AZU1 B4GALT1 B4GALT5 BACE1 BIRC2 BMP1 BRD3 BRINP3 BTRC BZW2 C3 C4A CALCA CALR CAMKK2 CAMP CAPZA2 CATSPER1 CCN1 CCT5 CD4 CD44 CD68 CD79A CDC50B CDK13 CFL1 CHP2 CNN3 COPS5 COX17 COX8A CSNK2B CYB561D2 CYP4F2 CYSLTR1 DCLK1 DENND5A DHX9 DMTN DNAJC10 DNHD1 DPF2 DRD5 EDNRA EFCAB11 EIF4E EMSY EPAS1 EPB41L3 ETV6 EVPL EXOSC6 FAM193B FBXL2 FFAR2 FLOT2 FMOD FOSL1 FRMD5 FTMT FURIN GALNT14 GGA2 GIMAP2 GIPC1 GNAS GPX4 H4C8 ICOSLG IFI16 IGFBP2 IL13RA2 IL6ST ING2 IRAG2 IRAK1 IRS1 ISG15 ITPKA JMJD6 KAT6A KCNB1 KDM7A KIF18B KIR2DS2 LEF1 LEP LGALS13 LIPT1 LRP6 LRRC15 LYPD2 LYSMD3 MAP9 MBOAT2 MDM4 MGLL MID1 MIP MLF2 MPC2 MRPS11 MRPS12 MTCL2 NCKAP1 NDFIP2 NDUFS6 NINJ1 NKX2-5 NMUR1 NPY2R NR6A1 NTF3 NUP107 P4HA2 PAM PAMR1 PATE2 PCDHAC2 PCNX1 PDE2A PDGFB PDSS1 PFKFB3 PHLDA3 PHYH PLA2G1B PLIN3 PMP22 POFUT1 PPA1 PROK2 PROS1 PSPH PTHLH PTPN6 PTPRF PUM1 RABGEF1 RAP2C RASSF4 RBBP7 RBM15 RBMS3 RBP4 RBP5 RBPMS REV3L RNASE2 RNF125 RPL24 RPS6KA3 RPS7 RUNX1T1 SC5D SERINC3 SERINC5 SERPINA6 SERPINB5 SH2D2A SHH SKI SLC16A1 SLC1A1 SLC25A21 SLC25A41 SLC35A1 SLC37A4 SMAD3 SMC4 SOD3 SPARC SPATA2 SPCS1 SPRY1 STIL STN1 SYNJ1 TACSTD2 TARBP2 TARS3 TBXAS1 TICAM1 TIMELESS TLE4 TMEM163 TNFRSF17 TPP1 TRIM39 TSC22D3 UPF1 USP30 USP47 VLDLR WASHC3 WDR3 YPEL2 ZAP70 ZBED3 ZBED4 ZEB1 ZFAND5 ZMAT4 ZSWIM7
Column: EMS117977-supplement-Supplementary_Data2.xlsx-6235_preselected_GeneSets-Unnamed_365
Caption: run the final BubbleMap analysis, we used a total of 24 selected gene sets (**Supplementary Data 2**)

Genes (232): ABCB8 ACSS1 ACY3 ADAMTS7 ADAP2 ADO AGPAT2 AIMP1 AMBN APBB1IP APEX1 APP APRT ARHGAP1 ARPC5 ATG12 ATP6V0E1 B4GALNT3 BAMBI BCL3 BCL6 BHLHE40 BOC C12orf75 CALCB CASC3 CBLB CBX6 CC2D2A CCL11 CCND2 CD164 CDC27 CEL CELSR2 CEP19 CHIT1 CHRNA3 CLDN17 CLRN3 CLSTN1 COL4A6 CORO1A COTL1 COX19 COX5B CREBZF CRYBG2 CXCL13 DAB2IP DENR DHTKD1 DSTN DTNB DYNLT3 EDNRA EPHB1 ERAP1 ERG FAM32A FBXO21 FCRL4 FGF17 FOXC2 FOXRED1 FURIN FXN GASK1B GATA3 GFUS GHDC GM2A GNB5 GPER1 GPN3 GREB1 GRIN1 GRK5 H4C2 H4C9 HCN3 HHIPL2 HLA-DPA1 HMGCL HMOX2 HNRNPA3 HNRNPF HOXB7 HOXC6 HTR2A HVCN1 HYOU1 ICAM1 ID3 IFI35 IFNA4 IL11 IL18R1 IL7 IQCF1 IRF2 ISG20 ITK JUN JUND KHDRBS2 KIF13A KLHL13 LCE3B LENEP LGALS14 LMBRD1 LMTK2 LYRM4 MAFA MAP3K14 MAP4K3 MAPK8 MASP1 MDM2 MRPL32 MSLN MYCN MYO6 NAA38 NACA NARS2 NCKAP1L NCOA7 NCOR1 NDEL1 NDUFB1 NFIB NONO NR1H3 NSL1 NTRK3 OPRL1 OR56A1 PADI2 PCDHAC1 PCIF1 PCSK1 PDE6B PDHA2 PDHB PDZK1 PFAS PLEKHA7 PNISR POLR3H PPEF1 PPIA PPP1R9B PRDX1 PSMA6 PSMB1 PTN RAB11FIP5 RAB43 RAC2 RADIL RARS1 RBM47 RBP5 RBPMS RCBTB2 RFXANK RIPK2 RNF212 RPS6KA5 RUSC1 RXRA S100P SACK1A SAFB SCAMP1 SCLT1 SDF2L1 SERPINA7 SERPINF1 SGPP2 SH3BP5 SIVA1 SKIDA1 SLC1A2 SLC29A2 SLC32A1 SLC39A8 SLC9A6 SLF2 SLFN14 SLPI SNCA SOD1 SPATA6 SPIB SPN SRA1 SRC STAT6 STOML2 STX5 SULF2 SV2C TAF5 TLR4 TMCC1 TMEM117 TMEM45A TMT1A TNF TOM1L2 TRA2A TRAF4 TSPO TTLL6 TULP2 UBAP2L UBTD1 USH1C USH2A WFDC1 WHRN XDH XPR1 YWHAB YWHAG YWHAQ ZC3H10 ZNF26 ZNHIT2
Column: EMS117977-supplement-Supplementary_Data2.xlsx-6235_preselected_GeneSets-Unnamed_366
Caption: run the final BubbleMap analysis, we used a total of 24 selected gene sets (**Supplementary Data 2**)

Genes (226): ABRAXAS1 ACOX3 ACTR1A ACVR2A ADK ADORA2B AIF1 AKR1B1 AP1G2 AP1M1 ARF1 ATF6 ATP2B1 ATP2B2 ATP5F1A ATP6AP2 B4GALT5 BCL10 BDNF BIRC3 BLOC1S6 BTG3 CA13 CACNA1C CADM4 CAMP CASP1 CATSPER3 CBFA2T3 CCNJ CD40 CD58 CD63 CDK5R2 CLIC3 CMTR1 CNOT7 COA8 COL4A5 CPLX2 CRHBP CTR9 CXCL2 CXCL8 DDI2 DDX5 DHRS2 DIXDC1 DLGAP5 DNAJB6 DOC2B DSP DUSP18 DUSP8 ECM1 EDAR EDNRB EFNB2 EIF2S3 ELAPOR1 EMP2 ENTPD3 ERLIN2 ETV1 EVI2A EXOC3 FAIM2 FGF23 FGF7 FGFR1 FKBP4 FSTL4 FUBP1 FYN FZD3 GABRB1 GATA2 GFRA4 GLRX GOLGA3 GPC2 GPN1 GRB2 GRHL2 GRK5 GRM1 H1-10 H4C5 HEBP2 HECTD4 HHEX HOXA3 HSPA9 HSPB7 IFNA2 IFNA4 IFNG IL12B IL1B IL20RB IL4 IL6 INSIG1 ITGA4 ITPA ITPR2 JADE1 KCMF1 KCNB2 KPNA2 LAMTOR2 LAMTOR3 LGALS16 LGI2 MAFB MAGED2 MAP4 MAP4K4 MAP6 MAZ MBP MED27 MEOX1 MICB MRPL58 MRPL9 MSRA MYH9 MYL12B MYOZ2 MZF1 NAB2 NDUFA10 NEB NLRC4 NMI NR1D1 NRN1L OASL OR1N2 OSGIN2 PARL PCK2 PDE2A PDSS2 PDXDC1 PLG PNKD PNPLA7 PODXL POLR2A POU4F1 PRDM1 PRICKLE1 PRKCE PSMA2 PSMD7 PTK2 RAB2B RAB7A RAD51 RAP1GDS1 RELB RELL1 RELN RNF6 ROBO2 RYR2 SAE1 SCARB2 SCCPDH SDR42E1 SECTM1 SELP SELPLG SERPINA9 SERPINE2 SERTAD1 SFXN5 SH3BGRL3 SIDT1 SIT1 SKIC3 SLAMF1 SLC16A9 SLC18A1 SLC25A11 SLC25A13 SLC25A24 SLC26A7 SLC39A3 SLITRK1 SNX16 SPINK14 SPTB SPTLC2 SRC STOM SV2A SYNCRIP SYT9 TCN2 TFAP2B TFAP2D TGFB2 TLE4 TP53 TPSG1 TRIM62 TRIM7 TRPM2 TYMS UQCRC1 VAV3 VPS41 WHAMM WIPF2 WNT7A WWTR1 XIAP YARS2 YPEL2 ZNF160 ZNF250 ZNF347 ZNF696
Column: EMS117977-supplement-Supplementary_Data2.xlsx-6235_preselected_GeneSets-Unnamed_367
Caption: run the final BubbleMap analysis, we used a total of 24 selected gene sets (**Supplementary Data 2**)

Genes (228): ABCB7 ABHD13 ABR ACAA1 ACKR3 ACSL4 ACSM2B ADAM17 ADD3 ADM ADM2 AHNAK2 AIM2 AKIRIN2 AKT1 ALDOB ALKBH1 AMN ANGPT1 ANKRD17 AOC3 ARAP2 ARID3B ARX ATP1B1 ATP5ME ATP6V0A1 AVPR1A BCL2L10 BTK C1QBP C5AR2 CACUL1 CAMKV CBFA2T2 CCNI CCR9 CDC42 CDH24 CDK5 CEBPA CEBPB CHD7 CILK1 CLEC5A CNTD1 COL3A1 CORO1A COX15 COX4I2 CST11 CTSG CXCR4 CYP26A1 CYP2F1 CYP39A1 DCTN3 DDIT3 DERL3 DNM1 DOCK9 DRD5 EBP EDN1 EGLN3 EIF4H EP300 EPS8 F2RL1 FAH FAIM2 FAS FDPS FGFR1 FHOD1 FLII FN1 FOXC1 FOXP1 GAS2L3 GIP GMNN GNA14 GNG2 GPSM2 GRM8 GSDMD H4C13 HAPLN4 HBP1 HES1 HNF1B HNRNPU HOXB1 HOXB8 HSPA13 ICA1 IDH3A IFNGR2 IFNW1 IL12B IQUB IRAK4 ISG20 KAT5 KCNA6 LAMA4 LEF1 LGALS2 LRIG1 LRP1B LUC7L2 MAFK MAP4K4 MCF2L ME1 MED6 MESP1 MICOS10 MLXIP MMP7 MOXD1 MPC2 MPO MRGPRF MRPL42 MRPL47 MTAP MYRF NAPG NCBP3 NEDD4 NHP2 NPAS1 NPM1 NYAP1 PCP4L1 PDCD6 PDE12 PDGFRB PEDS1 PKP2 PNN PNOC POP7 PPP1R2 PPP1R9B PRKAR2A PRKD2 PRODH2 PTCH1 PTPN2 RABGEF1 RCBTB2 REEP3 RERG RET RGL1 RNASEL RNF34 ROBO3 RPL4 RPS6KA5 RUFY3 SAPCD2 SCAMP5 SCN4B SEC61A1 SERPINB1 SERPINH1 SIPA1 SLC1A2 SLC20A1 SLC25A45 SLC2A8 SLC34A1 SLC39A9 SLC6A15 SMC1A SMNDC1 SNRPE SORBS2 SPOCK2 SSH2 SSR4 STAT6 STIM1 STOX2 STXBP4 SUCLA2 SYNDIG1 SYT16 TACC1 TADA3 TBC1D21 TBC1D23 TBC1D8B TEX261 TFRC TGFBI TMBIM6 TMEM62 TMEM70 TMEM9B TNFRSF1A TNFRSF1B TNFRSF9 TOGARAM1 TRIM47 TRPV4 UBE2D3 UBL3 UIMC1 ULBP2 USP28 VAMP7 VCAN VKORC1 WNT2B WNT4 WT1 ZC3H10 ZC3H11D ZCCHC14 ZCCHC24 ZDHHC14 ZFP36L1 ZFYVE26
Column: EMS117977-supplement-Supplementary_Data2.xlsx-6235_preselected_GeneSets-Unnamed_368
Caption: run the final BubbleMap analysis, we used a total of 24 selected gene sets (**Supplementary Data 2**)

Genes (225): ACE2 ACOT7 ADAMTSL2 ADGRA3 ADK AGT AKAP12 AMY2B APOBEC3H ARF4 ARFIP2 ARHGEF5 ATE1 ATP13A2 ATP5MF B4GALT7 BCL3 BEND4 BIK BSND CAMK1D CAMK2D CARD10 CARHSP1 CARTPT CC2D1A CCR2 CD1D CD300LG CD99 CDH4 CEBPE CES1 CHCHD1 CHPF2 CLCF1 CLDN5 CLTA CNOT4 COL2A1 CPLX1 CPQ CRTAP CTPS1 CYLD DBP DGCR6 DGKG DIP2B DLC1 DMBT1 DNASE1L3 DOK4 DPEP3 EMD EMP2 EVA1B FAM13C FAM162A FAM241B FER FEZF2 FHOD3 FIZ1 FXYD2 GABBR1 GABRA5 GALNT1 GDF7 GJB3 GLOD4 GOLPH3 GRIA1 GRM1 H1-0 H4C13 H4C14 HEATR1 HK2 HOXB13 HYAL3 ID2 IDH2 IDH3G IDI1 IFI44 IFNB1 KCNJ18 KEL KIF3B KIFC3 KIT KNCN KREMEN2 LAMP2 LGALS3 LGR4 LRTM2 LTBP2 LYN MAF MANF MBOAT2 MED14 MMGT1 MMP2 MPIG6B MPZL3 MR1 MRPS5 MTRF1L MUC13 MYCN MYH10 NDUFA1 NDUFAB1 NDUFS4 NEGR1 NENF NEURL1B NMUR2 NOD2 NQO2 NR2F2 NTF3 NUP50 OPRPN OR3A1 OSM OVOL1 PACSIN2 PALD1 PARD6B PCCA PCDHB6 PF4 PGPEP1 PHB2 PITRM1 PLA2G6 PLAC8 PLCB1 PLCL2 PLEKHB1 POLR3F PPAT PRDX1 PRKD1 PSMB10 PSMB9 PSMD11 PSMD8 PYDC1 RAB20 RABGEF1 RAP1B RAPGEF5 RARA RARG RBBP5 RBP2 REEP4 RFLNB RGS1 RGS10 RIGI ROCK2 RPS19 RUNX1T1 SEC13 SEC24A SELP SEMA4D SERPINA2 SERPINB10 SH2D6 SLAMF1 SLC39A5 SLC7A11 SNX14 SNX2 SON SPAG4 SPATA3 SPOPL SPRED2 SPTA1 SSH1 STARD3 STARD7 STC2 STX4 SURF1 TBX21 TCF12 TECRL TEK TGFB1I1 TGFBR1 TMEM47 TMSB10 TNFAIP8 TNFRSF13C TNFSF9 TNIP1 TNNI3 TPP2 TRAFD1 TRAM1L1 TRIL TRPM1 UBB UBE2H UPP1 UXT VAMP2 VARS1 VASN VGF WNT10A WNT5A WRAP53 WWC2 ZDHHC16 ZFHX3
Column: EMS117977-supplement-Supplementary_Data2.xlsx-6235_preselected_GeneSets-Unnamed_369
Caption: run the final BubbleMap analysis, we used a total of 24 selected gene sets (**Supplementary Data 2**)

Genes (225): ABCG1 ABL2 ACVR2B ADGRB1 AFF1 ANXA5 AP2S1 APOBEC3C ARID1A ASAH1 ATP6V0A1 ATP6V1C2 ATP7B BAD BAIAP2L2 BCKDK BRINP3 BRMS1 CAMK2D CAMK2G CAVIN1 CCL3 CCND2 CCR7 CCRL2 CD46 CD83 CD84 CDK5RAP2 CEACAM1 CHP2 CLDND1 CLK2 CLPX CNIH1 CNIH2 CNNM4 COL4A3 COL4A5 COQ7 CORO2A CRELD1 CRNN CSK CSNK2B CSTA CUL7 CXCR3 CYP4F2 DARS2 DAZAP1 DDX20 DHCR7 DHX37 DMRT1 DNAJC13 DOHH DRD1 DUSP26 EMC2 EPCAM EPHA5 EXD3 EXT1 EZR FARSA FBXO9 FKBP10 FNBP1L FXYD1 GAS1 GATA3 GBP1 GGA2 GJB6 GNA12 GNG8 GPC2 GRIK1 GRM2 GSTO1 GZMB HKDC1 HLA-DPA1 HMGN1 HOXB13 HOXC6 HRG HTRA2 IFI27 IFI6 IFIH1 IFNA17 IFNG IFT54 IGF2BP1 IGSF3 ISG20 ITGA7 KDM4C KIT LAMP1 LDLRAP1 LGALS4 LIN54 LTBR MAD1L1 MAGEF1 MAP4K3 MAPRE2 MARCKS MARVELD3 MBL2 MEOX1 MLF1 MLLT6 MRPL23 MRPL40 MRPS2 MRPS31 MS4A15 MT2A MYZAP NBL1 NCF4 NEXN NHSL1 NIPAL4 NIPBL NLGN3 NOP53 NOTCH1 NR2C2 OAT OR2AK2 P2RX2 PABPN1 PAK6 PAPPA PAQR5 PCBP2 PCDHB15 PCDHGB1 PCGF1 PDCD1 PDLIM5 PFDN5 PI4K2B PID1 PIK3C2A PKM PLA2G4B PMEPA1 PPP1R9B PRKAA2 PROCR PSEN1 PSME3 PTMS PTPN2 QTMAN RARG RBBP4 RFFL RFTN1 RGS10 RIN2 RIPK4 RPL36AL RPS18 RSL1D1 SAMSN1 SCAMP1 SCRT1 SDC1 SDR16C5 SERPINB11 SERPINB8 SERPINC1 SFXN4 SLC16A6 SLC25A39 SLC26A8 SLC38A7 SLC45A2 SLN SNX4 SOD1 SON SPOCK1 SRC SS18L1 SSB STARD10 STXBP3 SUSD3 SUV39H1 SYT14 TAS1R2 TASP1 TEC TES TFR2 TIMM13 TMC6 TMEM106B TMUB1 TRIM33 TRPC4 TTC3 TTLL6 TWSG1 TYMS UBE4B UBR3 UGT1A1 UROC1 VPS45 WASF1 XK XPO5 ZBTB1 ZBTB10 ZFPL1 ZNF571
Column: EMS117977-supplement-Supplementary_Data2.xlsx-6235_preselected_GeneSets-Unnamed_370
Caption: run the final BubbleMap analysis, we used a total of 24 selected gene sets (**Supplementary Data 2**)

Genes (218): ABL1 ACAT2 ACP5 ACTG2 ADAMTS12 ADCY1 ADORA2A AKT1 ALX4 ANK3 ANXA4 APOA1 ARHGAP20 ATP6V0A4 ATP6V0D1 ATRIP BCL3 BMERB1 BSG C6orf62 CA4 CAMK2A CAPG CARD11 CAST CATSPER2 CAVIN2 CCNF CD1C CD27 CD3G CDCA2 CDHR3 CDKN1A CEACAM6 CHRM2 CLCN4 CLCN6 CLDN4 CLPX CLTA CNN2 CNOT12 COX6C CPNE2 CRELD2 CTBP2 CXCL10 CXCL3 CYBB CYP17A1 CYP24A1 DDIT4L DDX10 DENND5A DRD5 DSC1 DSCC1 DUSP18 ECT2 EFNB3 ELMOD2 EMG1 ENDOU EPS15 ERCC2 FBLN5 FDX1 FGL2 FKBP11 FUCA1 FUT6 G6PC3 GAA GLP1R GPHRB GRIN2A GRIN3A GRM3 GSR HES1 HOMER3 HOXA10 HRAS HSD11B2 HSP90AA1 ID1 IFITM10 IFNL3 IGSF9 IL1B IL23R IL4 IRAG2 ISCA1 ITGA3 KATNIP KCNA5 KCND3 KHDRBS3 KIR3DS1 KIT KLF4 KLHL20 KRT20 KRTCAP2 LAT2 LATS1 LCP1 LGALS7 LIPT1 LMOD3 LPAR6 LRRC57 LYN MAGEA3 MAP1LC3A MAP3K1 MAP3K5 MIF MRPS22 MSH3 MSN NBEA NCOR2 NDUFS4 NEBL NFATC4 NLRP6 NMB NME2 NPY1R NSG2 ORC2 PDHA1 PDHB PITX3 PLA2G2A PLA2G4D PLAUR PPP2R5B PRELID1 PREP PRKCD PSAP PSMC5 PSPH PTBP3 PTPN4 PVRIG PYCARD RAB21 RAB37 RAB38 RAB3A RAF1 RCOR1 RFC1 RGS18 RND3 RNF144B RNF217 RPL36AL RPS28 S100A9 SACK1B SDR9C7 SEH1L SEMA3F SERPINB12 SFXN5 SH3RF1 SLC16A2 SLC25A11 SLC25A26 SLC25A37 SLC35B3 SLC49A4 SLC67A1 SLIT2 SMAP2 SMG5 SMPD3 SOCS1 SOCS2 SOST SPOCK3 SPTBN4 SSR2 STAT6 STX4 STX8 SYNJ2 TAB2 TAOK3 TAS1R1 TCIRG1 THBS1 TIAL1 TK2 TMF1 TMX1 TNFRSF8 TRIM13 TYMP UBA2 UBE2D3 UBE2G2 VIM VPS13A WASF1 WNT2 WT1 XIAP YES1 ZBTB24 ZBTB47 ZFP36L1
Column: EMS117977-supplement-Supplementary_Data2.xlsx-6235_preselected_GeneSets-Unnamed_371
Caption: run the final BubbleMap analysis, we used a total of 24 selected gene sets (**Supplementary Data 2**)

Genes (218): AAAS ABLIM1 ACTL7A ADAM15 ADAMTS18 ADIPOQ ADIRF AK1 AKAP8 ALDH5A1 ALKBH2 AP1S2 APBB1IP APOL1 ARPC1A ATG16L1 ATOH1 ATP7A ATP8B4 BAIAP2L1 BAX BCL11B BCL6 C16orf89 C17orf58 CA6 CACUL1 CALR CAP1 CAPN13 CCN1 CCNI CD24 CD36 CD38 CDHR4 CDK18 CELSR1 CLEC10A COLGALT1 CPNE1 CSNK1G1 CTR9 CYCS CYTH1 DCLK1 DERA DGKA DNAJB9 DNAJC24 DST DTNA DUSP3 ENDOD1 ENPP2 EPHA4 EPHB1 ETV5 EYA3 F12 FAM110C FDX1 FGA FGFR2 FKBP10 FZD3 GAA GAS6 GINS4 GNG3 GPNMB GPR68 GPR87 GRM4 GSKIP GZMB H2AJ HCN1 HERC5 HHIP IER2 IL17D IL1RAPL1 INPP5B ITGA7 ITGB3 ITGB4 ITIH4 ITPR2 KCNN3 KCTD13 KGD4 KHDRBS3 KLF3 KLK6 KMT2C LFNG LGALS8 LIN28A LNPEP LONP1 LOXL1 LSS LUC7L MAL MCM2 MFSD2A MITD1 MMP13 MOCS2 MRGPRE MRPS15 MRPS18A MRPS34 MRPS35 MSN MTCH1 MTCH2 MXRA7 MYH1 MYO5B NAALAD2 NARS1 NBEAL2 NBR1 NCAM1 NCF1 NDUFC2 NEK1 NKX2-3 NLRP3 NPPB NR2C1 NRG1 NTSR1 P2RY2 PACRGL PAWR PELI1 PIGA PKD1L3 PLAUR PLCB4 PLET1 PLK3 PPOX PPT1 PRKAR2B PTAFR PTEN PTPRN2 RAB11B RAB3C RAC1 RANGAP1 RASGRP3 RASL10A RET RGS2 RIPK1 RNF38 ROCK2 ROGDI RPS27A SACS SCUBE3 SELENOM SERPINB13 SERPINB2 SGCD SLC11A1 SLC14A1 SLC26A5 SLC28A2 SLC2A6 SLC5A6 SLIT2 SLITRK4 SMIM7 SNRPA1 SNTA1 SOCS7 SOS1 SRC SRRM4 SRSF6 SSPN STAP1 STK17B SV2C SYK SYT17 TBK1 TEK TFF1 TFG TGM2 THBD THEMIS2 TIMP1 TM4SF1 TMEM131L TMSB15A TNF TNNI3 TPR TRPC7 TWIST1 TXNIP UBC UFD1 UNC13B VEGFC WNT3 ZBTB48 ZFAND3 ZFP36L2 ZMPSTE24
Column: EMS117977-supplement-Supplementary_Data2.xlsx-6235_preselected_GeneSets-Unnamed_372
Caption: run the final BubbleMap analysis, we used a total of 24 selected gene sets (**Supplementary Data 2**)

Genes (221): AASS ACAN ACRV1 ACSL1 ADA ADAM7 ADD1 AKAP6 APLP2 ATAD5 ATP10D ATP8A1 BCL2 BLOC1S2 BMAL2 BNIP2 BRCA2 C1orf87 C4A C6 CADM1 CAMK2B CASP1 CCL3 CD40 CD47 CD79B CDC20 CEBPB CER1 CFTR CGGBP1 CHRNB2 CHST15 CIMAP1B CITED1 CLDN3 CLEC4E CLIP1 CLIP3 CLMP CMSS1 CRH CSMD3 CYP2S1 DDI2 DGKG DNPH1 DOCK9 E2F1 E2F8 EDN1 EFHD2 EPHA2 EPHA3 EPHA7 ETV5 ETV6 EZR FBH1 FBLIM1 FLNB FZD1 FZD2 GATA4 GNAS GPAT4 GPR119 GRK7 GRM6 GRM7 GZMB H4C14 HASPIN HK1 HLTF HMGB1 HMGN2 HMGN4 HMGXB4 HOXA9 HOXB3 HSD3B1 HSP90B1 IER2 IFIT1B IGSF3 IL15 IL18R1 IL34 IQSEC3 IRAK4 ISOC2 ITGA5 ITGB3 ITGB5 JAK2 KCNB1 KCNF1 KDM3A KIRREL3 LANCL1 LAPTM5 LATS2 LGALS9 LRBA MCM8 MFGE8 MICALL1 MICU1 MPZL2 MRPL1 MRPL15 MRPL37 MTFR1 MTHFD2 MTMR6 MYH9 NAPSA NDUFB1 NME1 NOD1 NOS3 NPEPPS NPNT NRDC NRN1L NRP2 OMA1 P2RY1 PAICS PALLD PANX2 PAQR5 PCDH11Y PCDHGB1 PGLYRP1 PI15 PKP3 PLS3 PLXNB2 PML POLR3E POLR3G PPP4C PRF1 PRRX1 PSD4 PTCH1 PTDSS1 PTGS2 PTH1R PXDC1 RAD21 RAD9A RAP2B RFX1 RHOV RILPL1 RIT1 RNPC3 RPL12 RPL27A RPL7A RPS28 RRP12 S1PR4 SART1 SCAF11 SDCCAG8 SEMA3A SERINC3 SERPINB2 SERPINE2 SERPING1 SF1 SH2D1A SHANK2 SLC16A6 SLC39A11 SLC4A3 SLC4A8 SLPI SMCO4 SNCAIP SNX1 SNX15 SOCS3 SPAG1 SPANXD SPTSSA SRRD STAU2 STK11 STXBP1 TAC4 TBC1D1 TBC1D8 TBXA2R TENT5C TFAP2A TFF3 TIMMDC1 TMC7 TMEM176B TMEM263 TNFAIP3 TOB2 TOPBP1 TRAM1 TRIM15 TRPV4 TTPA TUFM UCP2 VAMP7 VIPR1 VIT WNK4 YARS2 ZSCAN22
Column: EMS117977-supplement-Supplementary_Data2.xlsx-6235_preselected_GeneSets-Unnamed_373
Caption: run the final BubbleMap analysis, we used a total of 24 selected gene sets (**Supplementary Data 2**)

Genes (221): ABHD4 ACADSB ACSL4 ADGRG1 ADGRL1 ADM ADO AGO1 AKAP7 ALAS1 ANXA6 AQP2 ARL5A ATP1A1 ATP5IF1 ATP7B AZU1 BAIAP2L2 BCKDHA BCL11A BHLHE41 BMPR1B C1QC C4A CA2 CABP1 CAPZA1 CCDC152 CCDC22 CCR1 CD8A CD9 CDC37L1 CDH3 CDK1 CDK2AP2 CDKN3 CEP57 CFP CHD3 CLDN3 COL4A1 COXFA4L3 CREBZF CSE1L CSN3 CUL1 CYB5B DAP3 DHCR7 DIP2A DLL1 DPYSL3 EARS2 EBI3 ECHDC2 ECSIT EIF2S1 ELK3 ELL ENOSF1 EPHA2 ESR1 FCGR2A FCGR3A FGF1 FHIT FMOD FYN FZD4 FZD8 GATA4 GDF1 GNL3 GPD2 GPR101 GRM7 GYG1 H3C4 HDAC5 HERC4 HNRNPF HNRNPM HOXC5 HRH2 IFIT3 IFNA14 IFNA2 IFT122 IL1A IL1RAPL1 IL6 ILK IPO5 IRAK1 IRAK4 ITGB2 KCNE4 KCNJ8 KLHL5 KRT23 KRT36 LAMA2 LCK LGALS9B LNPK LRTOMT MAP2K6 MIEN1 MLLT6 MMD2 MRAS MRPL46 MTPN NDRG1 NEK11 NFKBIA NPNT NT5E NUDT2 NUFIP2 OR10A5 OTUD7B PABPN1 PARP2 PARVB PCDH11X PDGFB PDGFRA PFN2 PGM5 PHC1 PHGDH PLEKHA3 PMAIP1 PPIA PPP1CB PPP1R36 PRPSAP1 PRTN3 PTGER4 PTK2B PTK7 PTPN6 PYDC2 RABL6 RALBP1 RC3H1 REST RGS9 RILPL2 RNF6 RRAGC S100A1 SACK1H SDCBP SDHA SEC31A SERP1 SERPINB3 SERPINE2 SET SHCBP1 SKIDA1 SLAMF6 SLC12A8 SLC17A5 SLC22A12 SLC25A21 SLC25A23 SLC27A4 SLC30A3 SLC6A1 SLC7A6 SLIT2 SMAGP SMCP SNCG SOCS6 SPAG9 SRI SRP54 SS18L1 SSBP2 STK17A SUCLA2 TAL1 TEK THOC7 TIRAP TLX3 TNFRSF18 TNNC1 TREML2 TRIB1 TRIR TSPAN11 TSPOAP1 TTC32 TTC39B TTK TUBGCP5 UBE4B ULBP2 VDR VEGFA VPS13B WDR90 WNT3 WNT5A YIPF7 YME1L1 ZAP70 ZBTB10 ZC3HAV1 ZDHHC2 ZNF281 ZNF592 ZNF593 ZNF600 ZNF683
Column: EMS117977-supplement-Supplementary_Data2.xlsx-6235_preselected_GeneSets-Unnamed_374
Caption: run the final BubbleMap analysis, we used a total of 24 selected gene sets (**Supplementary Data 2**)

Genes (226): ACAD11 ACO1 ADIPOQ AGAP2 AK1 ALAS2 ALDH7A1 ANG APOL3 APPL1 AREG ARF5 ARHGEF3 ASPH ATM ATP6V1E1 ATP7B BAK1 BAZ2A CAMK2D CASP1 CCL15 CCL5 CCN1 CCNA1 CD300E CHCHD5 CLDN5 CLEC4M CNTN2 COL10A1 COL1A2 COL6A3 CSNK1G3 CTAG2 CTH CTNNAL1 CXCL13 CYP2C8 DAPK1 DBN1 DHX36 DIO3 DLG4 DNAAF2 DNAJA4 DNASE2 DRD4 DTNA EDNRB EFNB2 EHF EIF3L ELANE ELL2 EPHB6 EPN1 ETFRF1 EVI2B F12 F2RL1 F9 FAM117A FANCF FAU FBXO38 FEZ1 FST FZD6 G3BP2 GDF5 GLIPR1 GNAQ GNAS GOLGA4 GRB2 GRM8 H1-2 H3C2 HBP1 HLA-DPB1 HLA-DRB1 HLA-DRB4 HLF HMGCLL1 HMGN2 HMOX1 HNF4A HOXB7 IFNA16 IFNAR1 IFT25 IL12B IL17RB IL6R IMPG2 ITGAL KCNK2 KDM6A KDR KIF2B KIF3B KRT16 LCK LDLRAD4 LENG8 LGALS9C LGR4 LMO2 LRCH1 LRP6 LTB LY6G6C LY9 MAFF MAGEA8 MAP2K5 MAPK14 MAPRE3 MCOLN1 MGLL MLH1 MLST8 MNT MORC4 MRPL24 MRPL40 MRPS6 MSTN MYADM MYO1C NDUFS4 NEFM NKX2-3 NME1 NUP58 NXN OLIG3 OR2A1 OTP P4HB PACRG PDZRN4 PHC1 PLEKHO1 PM20D2 POFUT1 POU4F2 PRMT5 PROS1 PSMB4 PUDP PUF60 RAB2B RAB4B RABEP1 RABL3 RAD54B RALGPS1 RBM33 REEP6 RNASEL S100A9 SATB2 SDC2 SERINC2 SERPINB4 SHC1 SHOC2 SLC16A1 SLC25A11 SLC25A26 SLC26A6 SLC26A8 SLC37A3 SLF2 SLITRK2 SLU7 SMARCC1 SMC5 SNAI2 SNRPD1 SP4 SPART SPINK5 SRRM4 SSTR4 STAP1 STING1 SWSAP1 TAGLN2 TBL1XR1 TES TF TGFBR1 THAP7 THOC1 TIMM8B TLR3 TMEM248 TMEM41A TMOD2 TMX3 TNFRSF11B TNFRSF14 TNP1 TPH2 TRAF6 TRAPPC6A TREM2 TRERF1 TRIM2 TRIM33 TSHZ3 TUBB UBB UBE2D3 USF1 VANGL1 VAV3 WNT11 YWHAQ ZBTB11 ZDHHC19 ZNF827 ZNFX1
Column: EMS117977-supplement-Supplementary_Data2.xlsx-6235_preselected_GeneSets-Unnamed_375
Caption: run the final BubbleMap analysis, we used a total of 24 selected gene sets (**Supplementary Data 2**)

Genes (219): ADM AGBL5 ANP32B APOE ARHGEF5 ARRDC3 ARVCF AS3MT ATL3 ATP2B4 ATP5MJ AURKA BCAP31 BCL9L BDH2 BIN3 BIRC6 BLOC1S6 BOK CACNA1C CACTIN CARMIL2 CCNK CCR1 CCT4 CFI CH25H CHUK CLDN8 CLEC4C CLMN CNPY2 COQ8A CORO1A COX5B CREBL2 CRH CRTAM CRTC3 CSDC2 CSNK1G1 CSNK1G3 CTHRC1 CTNNBIP1 CTSS CX3CR1 CXCL1 CXCL8 CYCS DDX3X DEFB129 DENND10 DMBT1 DMTF1 DNAH6 EEF1E1 EHD1 EIF4B EP300 EPAS1 EPS15 ETV5 EXOSC3 F10 FABP1 FABP4 FADS1 FGF18 FGFBP1 FKBP3 FZD7 GAPT GAS6 GCH1 GDNF GHITM GLDC GNGT1 GPBP1 GTPBP3 GZMK H1-7 HCAR2 HES4 HLA-B HMGN4 HROB HSPA1B HTATIP2 IFNL1 IGFBP4 IL11 IL17RB ITIH5 JAK3 JPH2 KAT7 KIF2B KLKB1 KNG1 L1CAM LARP1 LCK LCN12 LCORL LMAN1 LRFN4 LRRC57 LRRK2 MAD1L1 MAN1C1 MAPKAP1 MAT2A MED21 MIEF1 MMP14 MMP21 MOGAT1 MRPL13 MSH2 MYH9 MYO1C NAPSA NCALD NCK1 NCOA2 NDUFA12 NDUFAF1 NDUFB6 NFAT5 NHERF1 NPM1 NR1H2 NR1H4 NRXN1 NSG2 NUP153 OPRD1 P4HA1 PAFAH2 PALLD PAXIP1 PCDH10 PIAS3 PIK3R1 PITPNA PITRM1 PKM PLAAT1 PLAG1 PLPP4 POLE3 PRKN PROS1 PTCD2 PTGS2 RAB3GAP1 RIMS4 RPP21 RSU1 RTN4RL2 S100A8 SALL2 SCN1A SCRN1 SDR42E1 SERPINB5 SERPING1 SGK1 SHFL SIDT2 SLC10A3 SLC18A3 SLC1A5 SLC25A40 SLITRK1 SMARCA5 SMCHD1 SNX5 SORBS1 SPATA7 SQSTM1 SRR STAP1 STX12 STX2 STX3 SYT4 TCF21 TFPI TGFB1I1 TGIF2 THAP5 TLL2 TLR9 TMEM11 TNFRSF19 TNIP3 TOMM40 TREML1 TRMT9B TSR2 UBA5 UCP3 UNC13A UNC5B UQCC2 VEGFA VPS28 WDR31 WDR59 WDR77 YARS1 ZCCHC8 ZDHHC11 ZDHHC13 ZNF165 ZNF74 ZNHIT3
Column: EMS117977-supplement-Supplementary_Data2.xlsx-6235_preselected_GeneSets-Unnamed_376
Caption: run the final BubbleMap analysis, we used a total of 24 selected gene sets (**Supplementary Data 2**)

Genes (220): A1CF ABCF1 ACADVL ACE ACTR1A ADAR ADCYAP1 ADORA1 ADRA2A AEBP2 AFF1 ALDH6A1 ALOXE3 ANAPC7 ANP32B APOE APTX AQP9 ARFRP1 ASS1 ATP5MF ATP6V0D2 ATRAID BACE1 BAHCC1 BCL2L13 BLM BRCA1 BRCA2 BZW1 C15orf61 C1QL1 C1orf122 C2CD2L CA10 CACNB4 CAD CASP2 CCDC86 CCL1 CCR2 CD24 CD38 CDC37 CDS2 CHST1 CITED2 CORO2B CPM CRYAB CRYGS CSRNP2 CTSC CXCL2 CYBB CYLD DDX6 DEFB121 DENND5A DGCR2 DNAI4 ECM2 EGR3 EHD4 EIF3K EIF4E EIF4G2 ENPEP EPHA1 FAS FCGR2B FIGN FKBP4 FKBP6 FMNL1 FN1 FNDC3A FOXJ1 FRRS1 FXYD1 FZD8 GBX1 GEMIN7 GJA8 GK GMDS GP6 GPBP1 GPI GPM6B GPR161 GRB2 GREM1 GTF3A H2AX HABP4 HCLS1 HLA-DRA HOXD8 IFIH1 IFITM3 IFNGR1 IRAG2 ITGB1 ITSN1 JPH3 KCNB1 KCNH3 KCNQ5 KIAA0040 KISS1R LEMD2 LHX5 LILRB1 LITAF LMAN1L LPGAT1 LRP12 MAFB MALT1 MAP3K5 MCCC2 MFAP2 MICOS13 MIPEP MITF MRPL20 MSTN MTDH MYD88 NDUFV1 NOP9 NPY2R NTN1 PADI4 PAK3 PALM2AKAP2 PDE4A PDGFRL PDYN PEX5 PGLYRP1 PI4KB PITPNB PKD1 PKP1 PLA2G1B PLEKHA8 PLOD1 POLD4 PPIF PRDM1 PRKCI PRKCZ PRRT3 PSEN1 PSMB9 PSMC5 PTHLH PTOV1 PXMP2 RAB22A RAB5C RASA4 RBM26 RGCC RGMB RPLP1 RPS11 RUFY4 SAT1 SCARA3 SCARB1 SCN1B SDF2 SEC24B SENP3 SERPINB6 SESN2 SEZ6L2 SLC16A3 SLC25A21 SLC26A4 SLC27A1 SLC39A12 SLC5A6 SMAD6 SMAD7 SMOC2 SNX14 SOCS3 SP6 SPACA4 SPG7 SRF SSX2IP STX5 SYNJ1 SYNPO2 SYT12 TAX1BP3 TBC1D2B TBXAS1 TFRC TGFB1 TGFBR3 THY1 TLX2 TM7SF2 TMEM131L TMEM9B TNFSF8 TTF2 TXNDC2 TXNIP UBC USP30 VEGFA VPS50 WNT5A
Column: EMS117977-supplement-Supplementary_Data2.xlsx-6235_preselected_GeneSets-Unnamed_377
Caption: run the final BubbleMap analysis, we used a total of 24 selected gene sets (**Supplementary Data 2**)

Paper: PMC7610367 (part 20 of 42)
